Paper: PMC7611358
Gene lists read by software from the paper's tables and supplementary files (Rummagene). Names were converted to human gene symbols, whatever the organism studied; row order is not kept.

Column: v1.xml-Table_2-Subunit
Genes (27): SMARCE1, STAG2, ARID2, SMARCC2, RAD21, BAZ1B, CHD7, SMARCD1, SMARCA2, CHD8, SMARCB1, CHD1, BAZ1A, SMC1A, CHD5, BPTF, GATAD2B, CHD2, SMARCA4, SRCAP, SMARCA1, KDM1A, CHD4, SMC3, CHD3, INO80, SMARCC1

Column: v1.xml-Table_2-Syndrome_NDD
Genes (24): CHD8, STAG2, SMARCB1, ARID1B, BPTF, SMARCE1, KDM1A, SMARCA1, SMARCC2, RAD21, CHD1, BAZ1B, SMARCC1, CHD5, CHD2, ARID2, SMC3, SMARCA4, CHD4, SMARCA2, GATAD2B, SMC1A, CHD3, CHD7
